Paper: PMC6036867
Gene lists read by software from the paper's tables and supplementary files (Rummagene). Names were converted to human gene symbols, whatever the organism studied; row order is not kept.

Column: mmc2.xlsx-NC-2-VS-SI-TUG1_GeneDiffExpFilt-Unnamed_8
Caption: 395 transcripts were increased or decreased, respectively, in cells with linc00473 deficiency (Figure 5B; **Table S2**)  Table S2. Analysis of the RNA Transcriptome Sequencing Data
Genes (634): CBR3, TOX, AMACR, CKS2, SYT16, SEMA7A, DNAH3, SMIM15, SLC6A6, LFNG, GLIPR2, AOC3, STOX2, BCL6, HIC2, THBS3, RBM7, C19orf81, PDCD1LG2, UAP1L1, CEMIP, CDCP1, INO80B, ARHGEF40, KCNB1, ID1, VSIR, PLAUR, CCDC191, MAP3K7CL, B3GALNT1, GOLGA8N, SIRPB1, LAMB2, TYSND1, TMEM138, CCNE1, MEF2D, SMIM11, HMGA2, GPR180, MTF1, DNAJC6, KIF5B, ELL3, H4C1, FOXD1, LOC107987464, PPTC7, SLC45A3, LEPR, FADS2, MORN1, CD34, ALKBH1, PTPRQ, EFEMP2, AZIN1, CBLB, TRIML2, CLDN1, NIPSNAP1, STAG2, CDKN1A, C1orf53, CCDC152, CREM, UBE2V2, TMSB4X, ELK3, FOSL1, GET1, LPGAT1, EPHA3, MMP13, PPIF, TNFAIP8, GPC6, P2RX6, NABP1, SARM1, MAP1B, SYT14, BCDIN3D, CD9, EBF4, ZNF367, MANEA, CTSZ, GLRX, ASAP3, MYC, NFIB, PLOD2, GINS1, PFKFB3, CHIC2, OSBPL8, BCL7A, ROCK2, TIMP2, EMID1, UPK3BL1, ITGA2, PARP10, POLR2M, ITGA5, N4BP2, MDP1, ARHGEF39, SERPINE1, TLN2, MATN2, MMP1, NET1, ALX4, PNMA1, F3, SEMA5A, CRYL1, PTAFR, PLD6, FUOM, H1-3, GADD45B, KLHL21, IRS1, RASA4B, AJAP1, PPP3CA, ETV4, FOXG1, PLIN2, MEGF6, BRD4, PLCD1, PCDHAC1, TSPAN14, AGA, TM4SF19, EMP1, OBSL1, MYOM3, GPR3, SLC25A27, C3orf52, FOXP2, FGF2, MYEOV, SPRY2, CYP2D6, FZD8, DNER, MIF4GD, OSMR, SPRY4, IL13RA2, PLEKHM1, PEX16, CD59, G0S2, CCDC136, HIPK2, MAPK8IP1, CD248, RPIA, SIAE, PRKCI, TNFRSF10D, CENPB, DMD, LRRC24, SMARCD3, ZFYVE21, ITPRID2, TBC1D3K, ARRDC3, TPM1, H3C6, ZNF90, APOBEC3G, NKIRAS1, PER3, PARD3B, JPH2, TMEM143, RHPN1, DUSP5, KLHL15, PMAIP1, PDGFRB, TXNRD3, PALM2AKAP2, NT5C, AMOT, SHISA4, SLC66A3, CCZ1, AK7, CLEC2B, EXOC6B, VEGFC, SLC25A21, IFT81, CCND1, KLHL5, PLEKHA1, GOLGA6L19, GEM, SERPINB7, ANTXR2, LOC728392, MAFG, TM7SF2, HOGA1, DNAJB9, ANKRD46, IRS2, ZNF730, BLID, DKK3, CYB5A, GPR157, LIF, L1CAM, HES6, ZNF641, PTN, JDP2, ANKRD1, GYG2, RALGPS1, CARMIL1, VEGFA, FHDC1, DCP1A, LRRC45, ARL5A, TRADD, COX14, SPTAN1, CPZ, PNMA2, HTRA1, SLC20A1, MICALL2, TNFAIP3, ADAMTSL4, PLPP5, PRKD1, CEP19, PPP2CA, LAMB3, CCDC85A, SEMA3B, PLCD3, NEU1, SLC35G1, RPS6KA5, BIRC3, SYNPO, CD24, PHOSPHO2-KLHL23, RAB27B, ROGDI, TMEM123, SYNC, CIART, TPRG1L, PEG10, EML6, CKAP5, FAM167B, MEIOC, IL34, ACVR1B, SFRP1, ADAM19, IDH1, POM121C, GDF15, UTRN, AIG1, RGS2, FOXC1, NFIL3, CXXC5, SIK1, TRERF1, ALDH3B1, SH2B3, TM4SF1, KREMEN2, C11orf71, CA9, SLC39A10, GHR, SGK1, DUSP22, IL11, GYPC, FGFR3, CYP1B1, HADH, CCDC74A, ZYG11B, KLF10, GRAMD1B, SMAD6, VGLL3, SREBF1, RGPD5, GSTT2B, CYP51A1, MAFF, IFI16, STC2, ERBB3, FIBCD1, TNC, NPIPA3, SMURF2, CALML4, PLS1, CXCL8, PTGIS, SEC23A, STK40, PRKAR2B, LOC102723996, KRT34, DUSP1, LOC102724594, PKP3, FANCF, FMN1, LOX, SARS2, PAQR4, ANXA10, KAZALD1, TNFSF18, TAGLN, TMEM52B, SERPINB2, AJUBA, TFRC, DUSP4, AKAP12, GFRA1, HSD17B12, SIX5, ADD3, TNFRSF10B, PLEKHA4, GLCE, DHX8, MYO18A, TRIM6-TRIM34, SFT2D2, SCP2, TRIB1, DES, OSTM1, MEST, TEF, C8orf44-SGK3, RHOB, XPR1, RNF150, PDE5A, QRFPR, VAMP7, FCHSD1, EML1, SNCG, CD164, C14orf132, ANXA8L1, SYNJ2BP-COX16, HCFC1R1, SERPINE2, TSEN15, ESM1, TNS3, COL9A3, LOXL1, TRIM2, CYB561, MTHFD2, OTUD1, MYLK, TGFBR2, ATP7B, GLIPR1, FBLN2, PLD1, SYNM, GNG12, DGKA, PRKAR1A, TSGA13, LRRC20, SPATA2, NUCKS1, ABCA1, EEIG2, TDG, H4C9, IDNK, ZDHHC20, EFR3B, YPEL4, MT2A, FADS1, SLC16A6, TMEM150A, ASPH, TMEM106B, WDR41, APOLD1, COL3A1, TUBE1, SSH3, DNAAF11, OLR1, ZNF559-ZNF177, FOXF1, AOX1, CDCA7L, UTP25, PPM1H, NAV3, NEDD4, COMMD3-BMI1, TMEM158, ARHGAP44, MACROH2A1, CDC42EP3, PCDH18, RGMB, TMEM200A, KHK, ZBTB34, IP6K3, GSDME, MAP3K6, ANTKMT, HK2, EPHA5, CREB3L4, CAVIN3, NALCN, TMEM14A, KNDC1, PCIF1, COPZ2, SAMD11, USP27X, TOP1, TCEAL3, RAG1, IL33, ARL4A, BIVM-ERCC5, CCDC85B, CPEB4, USP31, CAPZA2, ELOVL5, ADAMTS1, PPFIA4, DUSP9, KBTBD8, PTGS2, PLD2, MMP3, CPE, PARD6A, GTF2A1, PPP1R15A, CBS, OPRL1, CDK17, RND3, BORCS8-MEF2B, DHRS3, NAMPT, FAM234B, MGARP, MAP2K3, SCHIP1, PGD, HNRNPH2, UPP1, DCLK1, PRKACB, STX11, NT5E, ID2, IGFBP6, SHF, ALG11, STK17A, ODAD3, PGAP3, HIC1, FAT4, SYT15, LYPD6B, EPS8L2, UCP2, FRMD4A, RND2, ITPRIP, CD44, SET, SASH1, ICAM1, AEN, CCN2, WNT3, PFKFB4, TMEM171, SLC4A5, DLK2, VPS37B, TRANK1, HOXB9, NDRG1, ABL2, MGAT2, FAM169A, BTG2, MACIR, PSMB9, ENTPD7, TFPI2, IL24, KRT7, RASSF4, DOCK4, TXNIP, GPAT3, MOXD1, UBA7, SUCO, ADAMTS7, TRAM1, ELAPOR1, SLCO4A1, PLPP3, DUSP6, SFXN2, MXD3, PPAN-P2RY11, SLC1A4, CPA4, NQO2, NUDT6, TIMP3, ADAMTS15, LMBR1L, IL7R, STON1, MMP11, CCDC102A, SYNDIG1L, MED11, ATOH8, SMIM14, CEP170, CDKL5, NCEH1, DNAJC7, HMOX1, GMFB, STX3, UMAD1, HLX, ADCK5, PHLDA1, RAPGEFL1, ERRFI1, CDRT4, DHRS4L2, POPDC1, TSPAN13, PDK1, GLI2, PTP4A1, DUSP2, RIMBP3B, SVBP, CASP4, SELENOT, ADGRB2, MOB1B, ARHGAP11B, KDM7A, ANXA8, ZNF697, ASPHD1, MCAM, DACT3, TPCN1, PKP2, GALT, ADAMTS3, UGT8, ZDHHC23, SLC2A3, BMP5, GLB1L, ACSL1, TNS1, ALPK2, CADPS2, F2RL1, MT1X, ANGPTL4, BMPR2, ZCCHC24, LOXL3, HFE, MUTYH, KYNU, CYS1, MSRB3, PM20D2, MFSD2A, DOK1, PLXND1, MID1
